Paper: PMC3435504 (part 3 of 5)
Gene lists read by software from the paper's tables and supplementary files (Rummagene). Names were converted to human gene symbols, whatever the organism studied; row order is not kept.

Column: msb201237-s2.xls-Supp_Table_4b-TFDP2
Caption: Supplementary TablesSupplementary Tables 1–4, 6
Genes (441): N4BP1 RDX NIPBL SERBP1 USP6NL TFAM ZNF468 CDT1 AHCY POGZ YTHDC1 DERL2 EXO1 SF3A2 DUSP1 SCAF11 HSPG2 TASOR KIF18A TXNDC5 THSD1 HNRNPK POLR3E MAPK7 SCO2 HOXA10 CHSY1 SSR4 FANCC SS18 KPNB1 CDK2AP2 HELLS GOLGA1 USP8 PRKDC MDK MFAP1 RFC5 HNRNPA1 TOR4A METRN H2AZ1 CREB5 KDELR1 PAXBP1 PBX3 NUSAP1 COQ2 POU3F2 EEF1D MCM10 SRSF2 FIRRM TP53 CEP83 E2F5 ERBIN CENPQ RSU1 RBBP4 URI1 DCAF7 ORC6 H2AC11 EXT2 HNRNPA2B1 COG2 MCM6 IFT57 ZNF146 WDR5B NUP205 SRRM1 TMEM38B MSH6 DESI1 SNX5 CHEK2 CHST2 RPL7A SEMA5A ARHGEF7 RPS15 HLCS EOGT FNBP1L RNF40 LYPLA1 PSMB2 MAT2A SLC2A4RG HNRNPAB SFT2D2 MCM5 SERPINB6 MCM2 GMPR CDC45 FGF22 UBE2J1 ZCCHC10 SOX9 PXDC1 HES1 UBE2D1 POLA2 BTG3 TEAD1 RPS6KB1 SRSF1 KIF15 IGFBP3 SERF2 DDB2 NFIX CAV1 ANGPTL2 GGH SPRY2 DVL2 GDF11 LGTN ALG8 TMEM106C SHMT2 PDGFA DUSP6 NAP1L1 EGR1 DFFA PNN RPA1 RNF130 RBM12 NADK SMARCB1 RNF216 GLT8D1 ANXA4 MORC2 CCNB1 ATP6V0E1 CDC6 PSMD13 CREBZF EZH2 DNMBP EIF4E2 NUCLEOLIN SGPP1 YJU2 NOTCH3 KANK2 AGFG1 SLC38A12 NRP1 SMC3 NFIL3 CCNE2 CEP70 EML3 C11orf24 DTL RCAN1 CEBPG YTHDF3 DMTF1 CCND1 COMMD4 RGS16 HNRNPA3 VASH1 FOXM1 POLE CBX3 ZMIZ1 GMNN CENPT IGF1R ZFP37 GINS1 MEX3D MCM9 STEAP3 NASP ASXL2 MYB PGD FTSJ3 BCKDHB TLCD3A FYN EMG1 SMC1A UFD1 SPECC1L MEX3C RAD51 HAUS2 CEP112 OLFML3 BUB3 BMAL1 GBE1 TDG MCUR1 NAT9 ZNF140 NIPSNAP2 TRIM28 SNAI1 CDKN1A DONSON UBE2D4 ANKHD1 CHAF1A PMF1 PBK PRMT1 LHFPL2 DHX9 TFDP1 LSM7 FBXL12 NUTF2 ATXN7 SMC6 MAN1C1 TACC3 EP300 APOC1 DOLK PMP22 WEE1 NT5DC2 ELF4 POLA1 ZNF212 NUP155 FKBP9 ONECUT2 IRS2 LMNB1 CLPX HNRNPH1 IFT81 CASP8AP2 VGLL4 SLC35D1 NDC80 JADE1 GSTK1 THBS1 KCTD20 CPEB3 COL1A1 RRM2 AZIN1 DBF4 ZIC1 AKAP8 DAZAP1 ACSF2 FKBP10 YBX1 NBEAL2 TMX1 DNMT1 ZNF430 RAE1 MTHFD1 SLC39A1 ZNF133 CAPRIN1 WRAP53 METTL4 GSPT1 STAU1 AURKA B4GALT4 TROAP PCIF1 SIVA1 ZNF93 DPP3 USP39 ACTN4 DSN1 ANP32B RPA2 SLC22A4 UBFD1 MAN2A1 ZNF551 SFMBT1 PGPEP1 UCK2 ZC3H14 SSR3 SLC61A1 CDC14B BACH1 GLCE USP1 PABPC1 NFATC2IP NFYC OXA1L P4HA1 ELL2 FKBP14 PDCL ARHGAP5 TRAM1 PKMYT1 MAB21L1 LGALS1 PRR14 GID8 CIZ1 NUBP1 ODC1 ZXDC VAMP5 TICAM2 SNX24 DHX15 RBL1 GPNMB RMI1 BLM ARGLU1 P3H4 MINDY2 ETFA ZBTB35 MFSD11 CTNNA1 MRPL12 TRNAU1AP SEPHS1 PLSCR1 NRBF2 CHPF KLF12 H2AZ2 SCAND1 PHB2 NUP54 NSMCE4A TEFM PPM1G SNRPF ZCCHC8 PPP2R5A RASSF1 SLC4A2 RAB5IF AATF ABCD3 RARG CPNE1 ETV5 PAN2 ABCF2 NOD1 TIGAR METTL18 CCN1 CALHM2 E2F8 HMGN1 TIPIN QRSL1 KIF18B LRRC59 NUP107 PCNA LONP1 FADD ETV4 MOSPD1 THOC6 SP3 HAUS5 PXMP2 IPO7 CENPU CANX EFNB2 ADAM9 GINS3 SYNE2 MCM7 BRD7 HNRNPU CCT3 POLR3D TSR1 ARHGAP19 PPP2R5C KLHL7 PPP6C CTNNAL1 TBXAS1 DAG1 MCM3 CLK3 RPN2 OIP5 LIG1 NUP50 MCM4 LRRC42 ZWINT EHD4 CDC25A TEAD4 POLR1E ATAD2 AUP1 SLC3A2 DRC9 TFRC ANP32E CEP170 MIS12 MAN1B1 HS1BP3 AIDA MANF YEATS4 PLCB3 EIF2AK2 DDX39A MRPS16 SFSWAP UNG ZFP36L2 PIM1

Column: msb201237-s2.xls-Supp_Table_4b-miR-218
Caption: Supplementary TablesSupplementary Tables 1–4, 6
Genes (184): SERP1 FLRT2 EPB41L1 TRHDE SHTN1 YWHAB THRB SYT1 GNB1 FBXO28 RALGPS1 RELN LMO3 KIF21B PRKCE PPP4R3B ARL15 DCUN1D4 DIRAS2 FBXO41 PEX5L FCHSD2 SOCS7 FBXL2 GDPD5 NBEA TAC1 NRXN1 STXBP1 UGT8 NMT2 PCLO PLPPR4 SHOC2 SYNJ1 SLC17A6 SCN1A ELMO1 HECTD4 KIT ELOVL5 CHM PTPRT GABRB3 WDR47 PCDHA12 CUL3 ANKRD27 THTPA PLCL2 RTN4 SEMA6B PRKAR2B NDRG4 RIMS3 PDE12 MAP1A MAGI2 PTPRA ACSL1 LDLRAD4 KIF3C WIPF2 MAFG RNF41 SNTB2 DYNC1LI1 SIK2 SMPD3 PTPRM ABLIM3 DLG2 ST18 SPOCK3 GAB2 CNTNAP2 NET1 HIVEP2 BSN PRKCD ATXN2 RPS6KA2 DCUN1D1 MBNL2 MEGF9 DCLK1 PKP4 ADO AGAP1 ZNF236 SC5D ZMAT4 HOOK1 PCDH8 UBE3A PTPRK SCN2A CSDE1 RAPGEF4 GRIA2 SLC23A2 ELOVL4 ERC2 PPARGC1A FRMPD4 TANC2 FLRT3 RAPGEF5 PRLR ATP6V1G2 PPP1R26 PI4K2A TOX3 SYT13 RABEP1 ARL8B GNAI1 SV2A ARHGEF12 ZBTB11 SGCD WDR48 KALRN HS3ST2 RTN3 NRXN3 HIVEP1 ASIC1 PFN2 GDI1 RAPGEF2 SCAMP5 CCDC6 STK38 RIMBP2 DDX6 RNF103 GNG3 HLF PPME1 GRK3 ADGRL1 BCL11A FAM20B KCNA3 NPY1R GRM1 HCFC1 UNC13A DOCK9 GABRB2 SLC6A1 WNT2B MYT1L MINAR1 B3GAT1 RIMS1 KCND2 BCL11B GRIK2 MARK1 DBNDD1 ADGRB3 SHANK2 ADIPOR2 SKI RNF220 ABRAXAS2 ZMIZ2 UBE2V2 FAM13A RAB6A PUM1 LGALSL SNCB PTPA PIEZO2 ARPP19 PTPRR TCF20 RIPOR2 USP9X FHOD3 SLC1A2

Column: msb201237-s2.xls-Supp_Table_4b-miR-34
Caption: Supplementary TablesSupplementary Tables 1–4, 6
Genes (126): PPP2R3A SIDT1 PDZRN3 PID1 MLLT3 PTPRD ACSL4 SATB1 TMEM109 SLC35G2 ABR PLCB1 CERS6 RIMS3 SCN2A MAP2K1 CBFA2T3 ASB1 ACTR1A ACSL1 NEUROD2 CPLX2 WASF1 ABCF3 GPR22 CNTNAP2 BEST1 ALCAM XYLT1 CAMSAP1 CDH9 PKIA DGAT1 DGKZ CELF3 CACNB3 UBP1 GDAP1L1 RAB11FIP4 DOCK3 LHX2 SYNJ1 LIMD2 PPP1R16B PNOC ASIC2 ANK2 ARHGAP26 AP2S1 ARL8B RAP1GDS1 AKAP6 ANK3 ZER1 ATG9A SYT1 SLCO3A1 MTMR4 CNTN2 ADGRL1 RNF44 MCFD2 PPP1R11 CD47 FGD6 E2F3 RNF41 DCX PACS1 SLC30A3 SCN2B DIXDC1 CA7 CAMTA1 NR4A2 RALGPS1 CRY2 CNTNAP1 FOXJ2 MPP2 NRIP3 RELN EFNB3 EPHA4 SPTBN2 ADGRG2 NPTX1 PKP4 ALDOA PTPRM FBXO41 SYN2 SCN1A PRKAA2 WNT1 PLPPR2 MAPT SLC25A44 GREM2 PEA15 SRPRA RTF1 PRKACB MET MYRIP RPS6KA4 ARID4A TOX RNF34 LGI1 WSCD2 BCL11B CA10 SGSM2 CDK6 DDX17 CACNB1 MAP1A NRXN2 SEMA4F GRK6 VAMP2 TMEM184B GRM7 TTC19 RNF128

Column: msb201237-s2.xls-Supp_Table_4b-REST
Caption: Supplementary TablesSupplementary Tables 1–4, 6
Genes (94): SLC8A2 GGA1 L1CAM THEM6 IBA57 SEMA3F CAMKV ZNF668 WNT10B NTRK1 INA SLC49A3 ATP6V0A1 RUNDC3A MMP24 PLEKHB2 GAS6 PIM2 TECPR2 RPH3A SEPHS2 SLC6A12 HTR5A STIM1 P2RX1 PIP4K2B NEFH SYP PISD KCNK12 PTPA ATN1 CALM1 MAPK8IP1 CA10 MTHFD2L SIX5 DNM3 CLSTN1 PTPRN ISCU CRIP2 RPS6KA4 GPR6 SIRT3 PDP1 ARMH3 ATP6V1B2 LRRK1 ZNF335 ARRB1 NCLN C2CD2 ANTKMT DHPS ZNF646 GDAP1L1 MYRF GRM8 SST HRH3 VGF FBXL15 STMN3 EGR3 ADORA2B NOX5 ADAM15 CRH SAMHD1 BEX1 CRAT GRM4 TMEM53 MAPK11 PPA1 SCAMP5 TASP1 KLHL26 PSD NQO1 RNF11 OPRL1 NRXN2 HPCA CDK5R1 POU4F3 SLC12A5 NENF DYRK1A PCNT TRAP1 APLP1 SEC14L5

Column: msb201237-s2.xls-Supp_Table_4b-miR-15
Caption: Supplementary TablesSupplementary Tables 1–4, 6
Genes (239): TGFBR3 DMTN WDTC1 GRM7 MBP SH3GL2 SOBP DNAJA2 MYLK ARL3 FSD1 PCDHA12 MRAS ENTREP2 GLS2 VAMP7 PHLPP2 HECTD4 STX1A PCMT1 PTPRD USP2 TSPAN5 ADGRL1 RANBP3 CYP26B1 USP14 OCRL TBPL1 FGF7 MAPK3 CBX4 SETD3 EZH1 TET3 KLHL18 C1orf21 PIAS1 ITPR1 PRDM4 ARL2 PTPN3 EYA1 PHACTR2 PPP3CB CX3CL1 MYT1L SMAD3 VAMP1 WIF1 TLL1 DCLK1 C11orf68 ACTR1A HIGD1A WIPI2 ANK2 DCUN1D4 SYNJ1 ZC2HC1A BCR PRKACA PID1 SUMO3 OMG CBFA2T3 STXBP1 MSL1 RETREG2 TLE4 HOXD1 RUBCN CDC27 KCNAB1 CAMKV VAV2 CREBL2 ABCC5 OTUB1 PPFIA3 PPRC1 ANO3 KLHL26 PTPRR MAP2K1 USP25 MICU1 TSC22D3 PISD ERC2 KCNN4 CDK5R1 GGA3 CHAC1 GHR UNC13A APP MAP3K4 CDC42EP2 YWHAH PDAP1 HIPK2 SHOC2 PLXNA2 PAFAH1B1 ATXN2 KLHL2 DYNC1I1 PAK5 ZNF423 BHLHE41 ZER1 ARFGAP2 SLC13A3 SCN8A CAB39 YOD1 RELN WWC1 ABCG4 MNT GABRA1 ELMO2 UBE2Q1 AKT3 ATP2B2 FBXO21 GLUD1 BDNF KLC2 PPP1R12B MFN2 CACNB1 CHD5 TMEM74B TPPP3 SESN1 CSRNP2 PPP2R1A UBAP1 SMAD7 ACVR2A LUZP1 ACSBG1 TACC1 KCNJ2 GRIN1 CDK17 SPTBN2 PITPNA PLEKHA5 DIXDC1 CDC37L1 SIAH1 LRP6 COPS7A DRD1 ARL8B TFAP4 BACE1 MOB4 ZCCHC2 CNTNAP1 KIF1B HIRA FBXW7 MAP2K4 WDR47 MMD VAPB RAB11FIP2 RAPGEF2 WNT7A MTMR4 TMCC1 ENSA EPB41L4B SPAG7 WASL CAMSAP1 HMGA1 MINK1 TRIM2 PCDH9 PLA2G15 AKAP11 RAB4B INPP5J MAP3K3 BCL7A SEMA3D HTR4 LY6E GAREM1 ADRB2 PNPLA6 SYNE1 TRIM36 LRP1B WBP11 PEX5 PDK4 KIF5C SLC2A14 CCDC28A KIF5A PLEKHA1 RBFOX2 ASH1L CYLD CUL2 VPS37C DHDDS MAP7 CCDC6 ZNF362 SRPRA RNF111 SCN2A RUNX1T1 RNF43 ACTR2 IPPK SYNDIG1 ATF7IP2 HOXC11 ACSL1 DUSP3 NCS1 IL1RAPL1 SLC9A6 NSG1 SIDT1 DNAH6 INSR BCL2L2 RNF41 EDA ARHGEF9

Column: msb201237-s2.xls-Supp_Table_4b-miR-124
Caption: Supplementary TablesSupplementary Tables 1–4, 6
Genes (500): SPRY2 RANBP10 DCP1A CCL2 SERTAD2 VEZF1 SNF8 SUSD6 ELK3 FAM76A MTM1 CTNND1 VMP1 EFCAB14 KATNBL1 USP6 PAM ETV5 TCF4 EFNB1 ASF1A SREK1 RAB38 VAT1 RNF114 MYCBP PIK3CA TMEM134 HADHA RBM12 EIF3J SFT2D2 MKLN1 LRIG1 PHKA1 RALGDS SMARCC1 TLCD3A PTPRE PCDHA3 SEC13 APBA3 CHIC2 HIP1 CPSF6 ATAD2B APBB2 ATP7A TBX19 FRS2 DNASE2 PRPF38B PROSER1 VAMP3 MTF2 PLIN3 WAPL NRP1 RCOR1 GATAD2A RUFY1 SLC35A1 TNRC6B NRCAM CDC14B PPP4R1 ABHD5 ITPRID2 GLT8D1 DNMBP RNF141 PTPN9 TSKU ZMPSTE24 UBE2G1 RPS6KB1 GLTP FRMD4A SCAMP2 FNBP1L PCDHA10 SP3 SLF2 SOX12 GLCE PIM1 CEBPA SLC9D1 E2F6 RPIA LMAN2L ACAN P4HA1 BCAT1 LPP KCTD5 ICE2 GNAI2 GMFB GPC4 ITM2C GRIA4 ORC2 SAR1B HELZ ADAMTS9 AXIN1 IGF2R EIF4G2 STEAP3 LCP1 NEK4 FZD8 NR3C1 DDX3X TRABD MID1 CEP43 TOM1L1 SMOX SRSF6 SPRED2 CARHSP1 GPATCH8 TCF3 IQGAP2 ARID5B TUBB6 SEMA6A CNOT2 PGF FZD4 TBC1D1 MAML1 GFPT2 E2F5 EEA1 TMED10 AFF4 PRPF40A SLC4A7 LITAF ABCA1 CADM1 PMEPA1 RHOG SPTLC1 SH2B3 SLC12A2 RAF1 OTUD4 BCL6 STX2 UBR7 ZCCHC24 SYNC SGPL1 MITF CCNL2 SYPL1 HADH COL4A1 ST8SIA1 MAPRE1 SLC25A20 SOX9 BACH2 POLR3G ATP6V0E1 RAB11FIP1 DHX40 SLC5A3 F11R QSOX1 XPO4 SEMA6D POGLUT1 RAB22A RYR3 TRAM2 SGPP1 ZBTB39 GNA13 HMGXB4 AGFG1 VCAN FGL2 MORC4 MGA KPNA4 MYO1C NXT2 FBXL7 PLP2 FERMT2 EDRF1 RAP1B LMNA PKN2 MDK TRPS1 RALA PCDHA2 WTAP RFX4 ZNF706 CAPN6 ACADVL PPP6R3 EZH2 SLC38A12 AK2 FGFR2 EYA4 PSKH1 RARG YME1L1 SP1 PLOD2 VPS37B NAV3 ELAVL1 IPO5 CHSY1 ITGA7 DCTN4 MAGT1 RUFY2 PALLD ZNF609 KMT2A ANGPT1 SVIL RCAN1 PHC2 PRRC1 MPZL1 USP32 HNRNPA2B1 SERTAD3 MTDH PLEKHF2 MAP3K1 NRP2 OSBPL8 EVI5 NAMPT PDE4B AGO1 CEBPG CERS2 BPNT2 FURIN MACF1 EFNB2 G3BP1 EPS8 ARHGDIA CYB5A ELOVL2 ALDH9A1 RBL1 ETV1 CREB1 PCDHA5 PLXNA3 ARMC1 CAPN2 NME4 FZD5 PGAP1 MYO10 SLC25A1 NEUROD1 TMEM248 TFCP2L1 LRRFIP2 GALNT10 CHODL SDF2L1 TWSG1 SPECC1L RBMS1 BCAN ENAH PGM1 JAG1 MGAT4A SDC2 JADE3 INSM1 TLN1 ST8SIA4 DYRK2 ETF1 GID8 PNN CAV1 KLF12 IFT56 BAZ2B WIPF1 DCAF16 B4GALT1 CHD1 VIM SUCO FARP1 COL5A1 EPHA2 BTG2 GAPVD1 AR SMAD5 EYA2 PCDHA6 KPNA3 PRKD1 CPD PLEC LMNB1 DTNA PTPRZ1 ECE1 GOLT1B PTBP3 CSNK1G1 OSBPL11 RPS6KA1 ACTN4 EXTL3 TMED1 MAPK7 CCND2 ITGA3 FLOT2 CCDC88A SPRY1 SHC1 NAV2 YTHDF1 SMAD4 CALU ABCC4 SNX6 PLOD3 ZFP36L1 DPY19L4 NRAS RAI14 PDE7B SEMA5A RNF19A ZNF292 SLC31A1 GAS1 SNX4 ARF6 TFRC IPO8 FXR1 ONECUT2 EDNRB PCGF2 MLEC PARP16 UNC119B CD164 MYO9B IQGAP1 TRIB3 TOR3A USP24 DHRS1 PCDH17 ETNK1 FKBP15 TMOD1 USP1 NPAT CBL DNAJC1 ASCC2 CD151 INTS15 JADE1 STAG2 DLG5 RAB14 DENND1B MYH9 ITGB1 LUC7L2 ZFAND3 CTNS OXSR1 IRF1 CNN3 CEP350 ELL2 HIPK1 SORD PRR3 ZBTB20 DMRT1 EN2 PDCD10 TJP1 PAPSS2 ST8SIA2 TRIM9 EGR1 PLXNB2 AHCYL1 CACFD1 PODXL EDEM1 TOB2 PIK3C2A SLC22A5 DESI2 METAP2 ADAM19 PRRX1 SRPX VANGL1 YJU2B KCNA1 QSER1 CRYBG3 TGFBR1 ITSN2 ERF KCTD12 RNF216 NUDT4 ROCK1 NEBL GIT2 PLAG1 CDH2 SUCLG2 EIF3B SDCBP PTPN12 PPP1R13L ANXA5 VGLL4 TEAD1 ABHD3 NAA15 OSBPL3 NFIX DUSP6 MYO1E ZNF148 GYS1 AHR SLC16A1 EGR2 MTF1 TEX261 NFIB ZNF654 SNCAIP MPC1 CBFB PAXBP1 CTDSPL SNAI2 DENND4C ARPC5 MAT2A TMEM168 ANKFY1 LAMC1 DCHS1 TDG PELI1 PTBP1 CDH11 ARHGEF6 ARFIP1 STC1 CDK4 TMEM260 RAP2C STAT3 AMMECR1 INTS6 GNAI3 SOS1 ZBTB6 OGFOD3 CTDSP1 GPM6B PBX3 LMF2 ABHD4 AGPAT5

Column: msb201237-s2.xls-Supp_Table_4b-SP1
Caption: Supplementary TablesSupplementary Tables 1–4, 6
Genes (594): MTCH1 KHK UNC119 FKBP3 PCNT OPN3 RAB3GAP1 WNT10B TUBB4B BIN1 CHST15 SRD5A1 MAN1A1 GDPD5 ACACA SMYD2 ABCA2 PTBP2 PDHA1 CA11 CYP46A1 CYLD RAB11FIP2 RASA3 ZFAND1 DMC1 LAGE3 CAMKK2 LIMK1 ARHGAP22 TRAF3 PPP1R13B PRKAR2B LRRC8E PRKACA GRB2 CRIP2 UPF2 FKBP8 CERT1 RALGPS1 TEF CTNNBIP1 ZBTB7A RXRA CPNE7 ABHD14A FBXL2 MICU1 NECAB3 APLP1 DYNC1H1 RAB3A EEF1A2 NRN1 WFS1 BRD3 REEP2 EHBP1L1 TBC1D17 LUZP1 VAMP1 MSRB2 KIF3A PDP1 PDE4A SSX2IP ATP6V1B2 NT5DC3 AGAP1 MYH10 ADCY9 PNPLA2 EFHD2 DNAJC28 SAMD4B KCNB1 BAIAP2 DUSP8 SYNGR3 TUFT1 HIPK2 PAIP2B AVPI1 LLGL1 TBC1D13 TSC22D1 SLIT2 IGFBP6 MAPRE3 HAUS7 ABHD6 SLC6A15 CBX6 MADD FOSB TCFL5 C11orf68 FKBP4 SPATS2 DDA1 CRAT LIMCH1 RAB40B TNS2 HECW1 POLB MMD NR1D1 PTPN3 HMOX2 UBE2M C21orf91 KLHDC3 CDK5 PDE2A C1orf159 ACBD4 MPRIP KIF5A IFT140 CHCHD7 ILRUN MAP3K10 CBFA2T2 PCYOX1L PMM1 CD83 CTBP1 PDS5B CYP1B1 HPCAL4 SGSM2 SLC4A3 TOMM34 CAMK2N1 PAAF1 B4GALT6 KLF11 SPIN1 FDFT1 EFNA3 SYTL2 PITRM1 ARID3B PPP4R4 NMRK1 AACS WASF3 RAB40C NAPA CSRNP2 PALM DNM1 GALT ICOSLG ABCB9 CALM3 SPATA2L MOAP1 TM2D3 INSIG1 GNG3 LY6E ISCU HDGFL3 SNAPC2 MICAL2 RAB2A ENPP2 TMEM74B PARP6 PGP HSP90AB1 DBP SLC29A3 YWHAB NR2F6 MYO9A LPCAT4 ZSCAN31 USP5 SLC25A28 FBXW4 RNH1 PTGES2 PARD6A MYL6B RUNDC3A TOP6BL KIAA0232 OPTN RAN CDS1 PKNOX1 STAU2 GUK1 KIF3C SIRT3 NSMF CDKN1C CYB561 TERF2IP FOXRED2 PPM1H PRKAG2 GNAO1 CLN8 ASPHD1 ATP6V0C SNN CASP9 OAT UBE2O IRF2BP1 SEC14L5 ROGDI SLC23A2 MPP3 TNNT1 NECTIN3 EFNA5 TEX2 ATP1A3 FXYD1 ABR NR1D2 DYNC1LI1 LRP8 RYR1 CAMTA2 DKK3 PPP3CA PATJ PIP4K2C CRADD YPEL5 EPS8L1 DOP1A ELMO2 USP49 NISCH PDE4DIP SLC25A22 UNKL PRKCD SCN1B PDPK1 HECTD4 ATMIN IZUMO4 SRPK2 TMCC2 AKAP1 CAMSAP1 NR2C2 ZNF580 EFHD1 IDI1 CYRIB PIN1 NR4A3 PAK1 GPD1L IDH3A ERBB3 MAPK1 PITPNM1 AP2A2 RABIF TBCB CELSR1 NQO2 DOT1L PYGB GPR153 RHOBTB2 LPIN1 PDXK MAN2A2 SLC41A3 AP3B2 CCDC9 RFK AP3M2 BAG1 MAP2K1 ADAM11 CDK5R1 FAM20B EFR3A LSS E2F1 EPB41L1 SETD3 ADSS2 NCOA2 SKI TFAP2C BRF1 INPP5A DIPK1A ATOSB HSPA12A NFATC1 OLFM1 GLRX2 UBE2Z RHEB NR4A1 TMEM187 PCYT2 INPP4A GFOD1 PIP4K2B RAB3B ZMIZ2 SLC8A2 POLR2I CYP26B1 MAP3K9 ASNS MAPK3 PRKAR1B OSTF1 MARK2 CLSTN1 RALB PRNP TOX4 NHERF1 WBP2 USP25 CCND3 DENND10 HTT TOX MPHOSPH6 SLC12A5 DPH1 C1orf21 AP2M1 ENSA SLC30A3 ARFGAP2 CIRBP ATP8A1 CHST1 PLEKHH3 SIX5 HPCAL1 AGTPBP1 PNMA1 BAP1 SNTA1 RTN2 MNT FN3KRP KCNMA1 SAP130 KIFBP C2CD2L HRAS CBX2 DCXR IQSEC1 OSBPL2 RPS6KA2 LLGL2 TXN TOLLIP ICAM5 RAB11B MAPK11 TCF25 MAP4K1 IKBKG SYNJ1 IP6K1 BBLN TBCC SOD1 ANTKMT ATP6V0A1 JAG2 KLC2 KCNC4 ADRA2A CCSER2 HLF PTPN4 SLC50A1 MEF2C EZH1 MAPK6 FGF12 ADAM23 CAMTA1 FASN NEFH RAB11FIP5 COX7A2L RNF144A ZCWPW1 EEIG1 KLF5 DEPTOR ABHD17A PTGDS PLEKHB2 MMS19 CRELD1 RASSF7 CLSTN3 DENND3 CLMN ETS2 SEZ6L2 HCFC1R1 CCDC92 VPS4A RNASEH1 EGLN2 RUSC1 PER3 LPIN2 MYLK KCNJ4 EPS15L1 CEP68 SEC61A2 YARS1 SNED1 TLE5 ERBB4 GNG4 EPS15 CELSR3 ZNF529 INF2 PC RGS20 FXYD7 YPEL1 RABEP2 DNAJB14 ATP9A MAP1S CUTA SYP KLHL26 PRKCE PHF7 PLK2 SH3GLB2 SDC4 NMT2 GPR137 HMCES PPP3CB CLCN6 MBOAT7 CCDC85B MLLT11 WDR62 MTMR9 PDHX SAC3D1 LHX6 PIAS1 ADIRF PEA15 MAP1B PIP5K1C PACS2 SMAD7 NDRG3 ATP8B3 SREBF2 NDST2 IP6K2 RIMS3 STMN1 ATP5MJ CSNK1G2 YEATS2 NT5M SPTBN4 MAP4K2 TMEFF1 ANXA11 AMPD2 RNF126 DHRS11 DNM3 C2CD2 TSC1 ACTR1B RWDD2A TIPRL DPF1 MRAS BSCL2 SQSTM1 BBC3 DYNC1I1 NPTN OXR1 MAP2 PPA1 UXS1 COX17 PRKN TMEM41B CDC42BPB CPEB1 ITPKA ABHD8 EHD1 CEP170B CSRP1 SLC17A7 HABP4 QDPR KIAA0930 GNAZ CISD1 GABARAPL1 LHX2 BCL2L2 PLPP2 CAMK2G NACC2 STXBP1 PJA2 IFT25 CARM1 ACOT7 ARPC5L EMX1 GSE1 GHITM TENT5C AP1S1 NDEL1 RAB4B DUSP22 GIT1 GAB2 STAG3 MRPL41 PTPA PPP1R26 CBX7 STUB1 CYRIA CRYZL1 RASGRP2 ABLIM3 SHANK1 ULK1 NDUFB8 NRSN2 GLS DLG3 ARPC4 RUBCN SARAF UNC13A TUBA4A KREMEN2 MAST3 GPX4 MARK4 EFR3B HCFC1 TRAPPC2L RASIP1 USP11 G6PD PEX11B TUBB3 PLPPR2 TRIM62 RASL11B DIP2C RNF187 BDNF POLR2A USP14 CLTB TBCD CATSPERG GPI

Column: msb201237-s2.xls-Supp_Table_4b-miR-153
Caption: Supplementary TablesSupplementary Tables 1–4, 6
Genes (137): SYN2 RAB11FIP2 NRGN DLG2 SYN1 TAGLN3 SEMA4G AMPH DMD EPHA4 KCNMB2 HECW1 ZFPM2 ATP8A1 NBEA GAREM1 SH3GL2 ANO3 NMT2 PRDM2 UNKL LARP1 KLF13 MAGI1 GRB2 CUX2 ZZEF1 BCL11A EFNA3 C9orf40 FMR1 CLTC AKAP6 PPP1R12B EFHD2 RASA1 SCN5A NUP58 MEF2C ACVR2A NEUROD6 SLC1A2 IL12B APP PRKAB2 AKAP5 CAMKK2 ILRUN ZFYVE9 WIPF2 RABGAP1 SATB1 PPARGC1A XYLT1 FAM171A1 KCNA6 NCAM1 SPHK2 ATG5 NEUROD2 TENT4A VAMP2 DYNLT3 CCSER2 ARID4A DMXL2 KCNB1 PIP5K1C SSBP3 DOT1L SPTBN4 PCDH8 SLC38A1 CAMK2G LRP12 SYNJ1 PTPRD BSN RABL3 PLEKHA6 AKT3 DLGAP2 HSP90AB1 SPTBN1 DOC2A UBE2W NR3C2 ACVR1B TET3 CYFIP2 PLCB1 FLRT2 TESK2 ARPP19 ATRNL1 SEMA4F WDR47 RTN4 SCN3A LAMP5 SNCA LDOC1 SLC30A3 STXBP5L RYR2 SNAP25 GPHN RCAN2 FAM168B ITPR1 PCDHA12 UXS1 SUN2 SBNO2 ELAVL2 ADAMTS8 CDK19 MYCL TPCN1 NPTN APC PCLO KLHL3 ZCCHC2 PPP3CA PLPPR4 ARF1 KLF5 LDLRAD4 DUSP3 E2F3 ATP2C1 SYT1 SLC9A6 CRMP1 ATP2B4 ME1

Column: msb201237-s2.xls-Supp_Table_4b-STAT1
Caption: Supplementary TablesSupplementary Tables 1–4, 6
Genes (329): VEZF1 SOX9 PKN1 HAT1 SKIC8 ADGRA3 MEMO1 ADAMTS1 ITPA LAP3 HIKESHI LMNB1 USP32 LANCL2 TBL1XR1 DIS3 PRC1 RBM3 MAP2K3 TMEM50B DDIT3 DDB2 JUN SERPING1 IRF2 COL4A2 CDC20 NCSTN EIF2AK3 MT2A SMC4 FBXO5 PRMT1 FNDC3B JADE2 EML3 YJU2B IFIT3 ASF1B S100PBP TMEM267 DFFB ORC2 NPAS2 STAT3 COA4 IFNAR2 FKBP14 MRPS14 ESRRA MYD88 CPEB3 TAF11 OSBPL3 FDXR VGLL4 NFIB NRP1 IRF7 F3 FANCI SCRIB MCUB PIKFYVE CHST11 EIF5A2 TBCCD1 STK3 RECQL AGO2 EGR2 THBS1 SECTM1 SEC61G ZNF419 GMPPA TNPO3 TARS1 PUS3 RNF38 PHACTR4 PAPSS2 S100A3 BCL6 ABCC4 AIRIM CPT2 ANKHD1 CEBPZ SCP2 GAR1 CYBC1 GNAI3 IGFLR1 PRPF4 ADAT1 ACAA1 RPL18A PSRC1 MTX1 HNRNPF LAMA5 DNPH1 DERL2 APBB2 NMI PIM1 DTL CBX3 UBFD1 TMEM248 ZMYM1 PROS1 IRF1 MAP3K14 IPO4 IFRD1 C1RL NAGLU TNC TCF4 APOL6 EIF4E2 IFI30 MSX1 ACADVL TOR3A TXLNA ARID5A CUEDC1 SLC9D1 HRH1 ABCD3 H2AZ1 NABP2 DNAJB1 EIF3I SERPINH1 ATP13A1 LRP10 PHB1 BRCA1 UEVLD DDOST GSTK1 PAIP1 RHBDF1 SLC67A1 ITGA3 DEK HAS2 HSPE1 ACAD8 LGALS1 EFCAB14 KAT2B SATB2 UBR5 CD63 CRY1 RACGAP1 BPNT2 ARID4B SEC14L1 COL4A1 DDX56 LSM14A BST2 MAK16 AATF LPP HNRNPA2B1 MAVS LIMA1 MRPL42 H6PD THADA CHPF TSPAN31 PDCD6IP WDR73 IFI35 E2F8 IFT20 ARL4C TMEM208 TMEM43 POLR2F FAM120A KLF9 CCDC47 VASH2 RBM42 POLD2 PLSCR4 ETV5 DDX23 COPB2 LGALS3BP UBE2L6 SLC38A10 TIMP2 MT1X LSG1 ZFP36 PHLDA3 KIF2C MX1 LGALS3 IRF9 CCDC102B C1S PRIM1 HOXA1 GADD45B PRKD2 PLCG1 ZNF671 BATF3 ZNF227 TRMU FUS RELA RIT1 SAP30 CISH SP110 DUSP4 CD58 RAP1A CD9 SGPL1 SH3GLB1 THBS3 FZD5 SMC6 RAB27A PAXBP1 TDG NUP88 IFNGR2 ATXN7 SLC35D2 PGF TENM4 DENND1B DIMT1 H2AC6 RUFY1 NAV2 SLC5A3 EDEM3 ZNF410 ZNF140 CBFB ZNF200 MVP INTS9 MIS12 FXYD5 COPZ1 GOLT1B MED12 PNO1 MTDH HSPB1 TGFB3 PIBF1 FPR1 AUP1 PPCDC SERTAD3 EFNA1 KYAT3 TGIF1 CASP7 C8orf33 DHRS3 DDIT4 VAMP4 CDCA3 ACTMAP DLG5 SOCS2 TM4SF1 ZCCHC8 PIMREG PTPN2 HAUS6 CHST12 MAP3K6 GLA C3AR1 EIF3B CHUK TCF12 RHOA TRIM14 BHLHE40 RPN2 NIPSNAP2 ETV6 CDC73 F2RL1 RPS21 MYB GFUS YBX3 PLXNB2 ATP8B1 MAFF KIF20A TNIP2 CEP55 DYRK2 ZC3HAV1 MYO1C CRK ARF4 DPP3 SMURF2 MTG1 SCAMP2 IL10RB DCLRE1C CLPB NUP107 SYNCRIP EDEM2

Column: msb201237-s2.xls-Supp_Table_4b-WT1
Caption: Supplementary TablesSupplementary Tables 1–4, 6
Genes (525): SLC25A23 PDE4A KIF5C CYP26B1 CAMK4 CCDC92 CMAS S1PR2 PAK1 MFSD6 LIG4 RGS7 CD55 KIF5A ENTPD6 ECPAS NECAB3 MYCBP2 ARPP19 INPP5F BAIAP2 RPL5 NR1D1 CELSR3 LARGE1 SLC25A12 NACAD EEF1A2 ADRA2A CAMK2N1 PGAM1 CUX1 STMN3 AACS CRYM RNF44 PLXNA2 PITRM1 PLEKHA5 UNC13A TMEM59L MAP7D1 ETS2 GMEB2 MAPK6 DUSP8 CACNB3 CCP110 MPP2 NRSN2 LPCAT4 FABP3 CTIF ENO2 MPP3 DNM1 GSE1 IQSEC1 APLP1 SHTN1 ABTB2 DCTN1 C2CD2L CEP170B KCNMA1 ZNF787 SCG5 SMARCD3 SIAH1 CHERP SLC30A3 ALDOA HSP90AB1 SGSM2 ACOT7 MSRB2 BRD3 HIVEP1 ZNF467 STARD8 KLC2 MARK4 TFAP4 AP3B2 HABP4 SLC9A6 GDE1 RTN2 RABGAP1L CRYZL1 AMOT SLC25A22 LPIN1 THOC7 TBCC POP7 FAM131A SCN1B ARHGEF3 NECAB2 HDAC5 WASF3 GNG3 DCUN1D2 PPM1H JAG2 ZNF580 ATXN2L SMPD3 WAC PTGDS FAM162A ANKRD28 CACNB1 SPHK1 FAM216A NR1D2 NDRG3 SPTBN1 TNNT1 PEA15 TCF25 BDNF PDS5B HECW1 VAMP2 SSTR2 IKBKG MOAP1 SLC17A7 TRIM37 HIPK2 STAT6 PIP4K2B SLIT3 TNK2 GPR162 TRIM32 ATXN2 RTN3 NEFH ABCB9 SLC12A5 RAB6B WNK1 MYL10 PPFIA3 MLLT3 CBX6 LHX1 TMCC2 DVL1 TCEA2 TOX MAP2 PLPP2 MTSS2 NT5DC3 PIP5K1C RPS6KC1 CRLF1 DCAF6 TMEM268 ITPR3 DMXL2 SNRNP25 SMAD7 CDK5 ASPHD1 UBE2Z GAD1 NPTX1 NRGN ATP8A1 RAB40C NCOR2 RTN1 POLR2A HDGFL3 TPBG VPS13A MDH2 TRIM3 CDC42BPB ANTKMT SIRPA ARFGAP2 MMS19 GABARAPL1 NPDC1 OAT RUSC1 EPS15 UBE2I PTPRN SEMA4A CAMK2G CSNK1G2 RHBDL2 NFATC1 CRTC1 PNPLA6 MMD TGFB1 PKNOX1 PAK6 CHST1 BCL11A DDHD2 HLF CPEB1 PKP4 HPCA CAMK2B YWHAZ NAPA FOXJ2 CPNE7 AVPI1 EFNB3 DCAF11 ANXA11 PTK6 ULK1 DPF1 PRDM2 TFPT LRP8 ZNF444 ATP1A3 ANKRD12 USP5 PTK2B SHANK1 NUCKS1 MLLT11 TYRO3 RASL11B STXBP1 CYP46A1 RAB4B FLRT2 ATP6V0E2 PRKAR2B ATP6V0A1 AAK1 PLD3 NR6A1 FA2H RPS6KA2 RAB3A RXRA ADGRB2 APBB3 OLFM1 MISP MACIR ARHGEF17 PI4KA RGS4 CEP68 XIAP GPR137 IDI1 FGF12 FKBP4 RAB15 SPIN1 SS18L1 LRRC8B PPP1R9A SQSTM1 YARS1 GIT1 TESK2 IL11 FBXO24 ASIC1 MAPT KLHDC3 TUBA4A PLEKHH3 RREB1 PIN1 HDAC4 ANXA6 TBCD PRKAR1B BASP1 RAB26 ATP9A RHOBTB2 MTCH1 GNB5 NALF1 PALM MAP6D1 PCNT KCNJ4 OXR1 CD83 CHD3 IGF2 KLHL26 SEZ6L2 CBX4 RAB11FIP5 ASTN2 MAD2L1BP MAP1B CLSTN3 TMEFF1 FASN GADD45G HIVEP2 TEF YPEL5 WNT10B AMOTL2 DNAJB2 SOCS1 STRN4 SRPK2 CCNA1 WIZ ATP6V1A TOLLIP PRKAG2 ZNF804A CXADR ANKRD46 CHST15 YWHAH LHX6 MAPRE3 KCMF1 WASF1 NCDN CCNG2 PTPN4 POLR3K SYNGR3 TSPYL2 LDB1 HOMER1 FBXO34 RHEB DOT1L STAU2 PITPNM1 ADAM11 CDK5R2 CA11 EXOC3 TBC1D9 ANKS1B NR4A2 KCTD2 PANK4 NUAK1 ZNF821 PDE2A THY1 SULT1A1 CAP2 MICAL2 RUBCN SLC2A8 CALM3 MAP3K11 MXI1 MAP3K9 CLIP3 LSS UPF2 AP3M2 SLC16A6 NR2F6 NISCH SELENBP1 ATG13 ENSA SLC8A2 GFOD1 ABHD14A ICAM5 GPER1 RBFOX2 ARPC5L FN3KRP ZBTB7A MORF4L2 MEF2C IRF2BP1 PRKCD SPTBN4 NCOA2 ILF3 ACACA GNAZ NR4A1 KAT6B EFNA5 RGS20 COX6A1 KIAA0232 SLC7A8 BEGAIN AGPAT4 CTNNBIP1 TFE3 FRS3 BIN1 ANAPC13 TMEM74B REPS2 CNTNAP1 IRS1 FAM171A1 ARHGEF9 HR DENND4B PLCB4 SLITRK5 PDP1 EZH1 RAB3IL1 RAB40B PANK2 CAMK1D ATP8B3 AP1S1 GOT1 MAPK3 TESK1 ATP6V0C CEND1 SEC14L5 NSD1 GET1 PPA1 PIP4K2C PPP1R13B GRIN2A ZNF365 TPM3 TNS2 CLSTN1 TUBB4B CADPS2 MARF1 SSX2IP TM2D3 RPH3A COX11 LDOC1 AMPD2 DHCR24 FAM20B P2RX5 CISD1 CUL2 S100A1 MICU1 ANKMY2 MAPK8IP2 GPI ZNF384 U2AF2 GAS6 TUBB3 RETREG2 IBA57 MRTFB EGR3 SMARCA2 ALDOC BCL11B NR2C2 DBP RUNDC3A OGFR EHBP1L1 ACTR3B SPATA20 HCFC1R1 TBC1D17 MADD ARF3 HOXC11 GNAI1 PTPN3 DDN GNAS B3GAT1 SLC1A4 HIP1R NACC2 HOXB9 HK1 CASKIN2 TRAPPC9 PAIP2B DOCK3 VAMP1 KIAA1549L TLE5 ABR MAP3K10 AKR1C3 PLPPR2 CLTB BSCL2 CDK5R1 HBA1 ITPKA R3HDM1 FABP6 P4HTM ASS1 CHRD OPTN MTPAP TERF2IP PRKCE

Column: msb201237-s2.xls-Supp_Table_4b-miR-769-5p
Caption: Supplementary TablesSupplementary Tables 1–4, 6
Genes (32): AKT3 WIPF2 PKNOX2 EPB41L4B FAM53B SMAD3 DLG2 ADGRL3 CYP26B1 MSL1 CPEB1 TBR1 WDR37 LRP12 CEMIP RCAN2 YPEL5 ERC2 NNAT MACROH2A2 SYP ATP2B2 SET SH3GL2 TET3 ADGRL1 WDFY3 FRMPD4 YWHAE CIT NTRK3 ELK1

Column: msb201237-s2.xls-Supp_Table_4b-NKX2-5
Caption: Supplementary TablesSupplementary Tables 1–4, 6
Genes (489): LSM5 ERAP2 TASOR2 PRKAA1 NFIL3 CHSY1 YBX3 GNL2 SERTAD2 CHFR IGSF3 BACH1 ATAD2B SEC24A SOX12 GNG5 UBE2E1 IFNGR1 TMBIM6 PHC1 PLAUR LAMC1 GTF2A2 LSM7 CCN1 PARP4 RAMP1 RCAN1 ZXDC FZD2 CHST11 HELLS CAPN5 CUL4A PDGFRB TAF15 INTS6 SRSF9 SAR1A BAZ1A H1-2 FDXR CTSO RRP15 SMU1 VAMP5 TAF1A CDK5RAP3 DDIT3 RACGAP1 TTC27 NES UCKL1 PRKD2 NCKAP1L NUP62 BUD31 LIMA1 FPGT WIPF1 CBFB MAN2A1 TMEM45A RAB29 RNF19A CDK4 DCTN4 DARS1 GNAI2 AHCY CCNT2 CKS1B NIP7 E2F5 OIP5 HRH1 TAGLN2 ORAI3 ASCC3 TXLNA MACF1 ATP10D INTS12 YES1 AHCYL2 RPS19 HAS2 PDCD5 NIBAN1 CCT2 SOX9 WDR1 VGLL4 GPN1 MAP3K7 ERF MDFIC SPCS3 NAT1 C1S PDIA5 ISG20 SLC25A13 CHTOP CUEDC1 NIPBL NUP85 IRAK4 MAML1 ZDHHC18 GMPPA SEC61G EGR2 POLE3 DNAJB1 PTBP1 SLC25A24 TPRKB GSDME HK2 SAP30L GALNT10 GTF2H3 DUSP4 F3 RBMS1 RRAGC MAPKAPK2 RB1 RCOR1 FNDC3B IFI30 C11orf24 DNASE2 VEZF1 COL9A3 SUCO MDK CCND1 PCMTD2 ABHD2 OAS3 TMBIM4 SPDL1 GINS3 ZNF211 HNMT KIF23 EIF5A PSMA7 GADD45B BTF3 SSR4 NUDT1 HNRNPF G6PC3 IL10RB MCUB TMEM43 SERBP1 DPF3 WLS PLAGL1 SIVA1 RPL18 S100A4 CLN3 PDLIM1 PITPNC1 PKD2 CMTM6 MCL1 MAFF MBD3 ZPR1 ADAMTS1 NCAPD2 RAB7A WIPI1 RPA1 NUP205 PRCC TIGAR IPO4 SNRPG WDR26 RAP1B IRF7 RUVBL1 DDX18 RCBTB1 MAB21L1 PROS1 ARID4B TRIM5 MAGOH CD164 HOXA1 TPR HDAC3 NUFIP1 MIF APH1A SRPX2 CD63 MCAM ERAP1 DUSP10 MRM2 ACTA2 SORD SRP72 STC2 DNAJC22 RPL6 ARHGAP17 TRIM14 AGA STX10 LOX TOR1AIP1 IDH1 SFPQ TM9SF1 CAAP1 IFI6 TRIM21 PGLS LSG1 PHC2 HDAC1 PPP1CA FOXO3 NRP1 KDM3A PHLDA1 GSPT1 FOXF1 BPNT2 GEMIN6 DDX21 COL1A1 OXSR1 RETSAT SLC75A1 COL6A1 ZEB1 OSMR BANF1 DDIT4 TM9SF4 CPT2 ACO1 BTG1 LRP10 MCM5 ZNF266 TGFB1I1 SLC15A3 TNC JADE2 TP53I3 MYH9 FNBP4 ZNF227 RNF38 NBPF1 IL15RA RFC4 TMEM208 PLPP3 MOSPD1 ADORA3 NOC3L IER2 IER5 S100A2 IL13RA1 PON2 HAT1 GMNN CHD4 METTL1 CSF1R SPTLC1 SLC20A2 TRIM34 XPO1 SMARCA1 DR1 NECTIN2 DNPEP KANK2 NCBP2 ZNF20 CENPA HSP90B1 CREB3L2 S100A6 AURKA ABCA1 P4HA1 MKI67 ZNF107 LRIG1 TRIM38 SEC11A ITGAV EIF6 WWTR1 TRAFD1 MLEC SMC2 TTC31 TRA2B ETV1 TSPAN6 TGFBR1 TMEM87A YJU2 RFX7 PCSK5 ENTR1 PSME2 ADAM10 SERPINA3 TULP3 MSANTD2 NUP93 PLOD2 TRIM24 NUSAP1 BCL10 PIGF NFIC RACK1 MCM6 BICD1 PIGN TRAM1 IFT81 TAPBPL NT5E PRIM1 NLGN1 WRN WDR43 GTF2E2 OSBPL3 CD14 PCDH12 ITGA7 WEE1 OSGEPL1 PLAT CBLB ESPL1 RPS3 DPY19L4 UGDH PARP3 ADM TOP2A PRKAR2A CTNNBL1 VAT1 PRMT1 PLXNA3 MT2A CDC25B APOBEC3B SPRY4 AAMDC AEBP1 MAT2A IFI35 CALCOCO2 BCL6 ZFAND3 NXT1 UGGT1 DPYD GBP2 NRIP1 CHD7 TMEM50B PCNA CAT SLC4A2 MYC ODR4 TDP1 MYD88 ANP32B ELF4 GLB1 LAMB2 RFWD3 EIF2B1 HMBS DDX19B SYPL1 DEGS1 SEC14L1 GPNMB TLE1 PFN1 GUSB UEVLD SOX2 BAX FJX1 MSX1 ICAM1 CAST BNIP2 PCDHGC3 RBCK1 IFITM2 RSF1 TPM2 CSNK1A1 IL32 KPNA4 TMCO1 SLC52A2 GRAMD2B STAU1 WDR73 ITSN1 MMP2 NDE1 CREM PAPSS2 ORMDL2 DDX19A VAMP4 CHST12 SLC3A2 PXN EEF1AKMT3 MX2 FTSJ3 FAS EDEM2 IGFBP7 NFKB1 PLXNB2 SCYL2 NMI LYSET PLEKHF2 HNRNPAB ZMYM1 CPSF4 RAI14 SNX6 EIF4A1 RSU1 DLG1 CIB1 MCM7 TEX10 CASP8 SMCHD1 TUT7 APBB2 GYPC PSENEN TRIB3 SNRPB AGO2 DTL SSR3 MANF RMDN1 ARPC1B ITGA6 IFIT3 ESRRA UBTD1 KIF20A WSCD1 CORO1C SDHC CAPG ATF1 CANX IMPDH2
